Paper: PMC5974248
Gene lists read by software from the paper's tables and supplementary files (Rummagene). Names were converted to human gene symbols, whatever the organism studied; row order is not kept.

Column: fimmu-09-01017.nxml--Gene
Caption: the underlying genetic causes of fALS. The first gene linked to ALS was superoxide dismutase-**1**  Genes associated with familial ALSSOD1NEFHSETXALS2DCTN1VAPBANGCHMP2BTARDBPFUSELP3FIG 4C9ORF72SQSTM1UBQLN2TAF15VCPOPTNATXN2SPG11PFN1EWSR1HNRNPA1SS18L1ERBB4CHCHD10MATR3TUBA4ATBK-1GLE1C21ORF2NEK1CCNFSFPQKIF5a
Genes (30): ALS2, ANG, ATXN2, CCNF, CHCHD10, CHMP2B, DCTN1, ELP3, ERBB4, EWSR1, FUS, GLE1, HNRNPA1, MATR3, NEFH, NEK1, OPTN, PFN1, SETX, SFPQ, SOD1, SPG11, SQSTM1, SS18L1, TAF15, TARDBP, TUBA4A, UBQLN2, VAPB, VCP
